Gene lists read by software from the paper's tables and supplementary files (Rummagene). Names were converted to human gene symbols, whatever the organism studied; row order is not kept.

Genes (6): ATP5PF F2 F3 F5 F7 F8
Column: pharmaceutics-10-00185.nxml--Formulation_Code
Caption: In conventional thin-film hydration method, weighed lipids (refer to **Table 1**)  Compositions of niosomal formulations (initial total lipid content of 10 mg/mL and initial drug content of 0.5 mg/mL)F1F2F3F4F5F6F7F8

Paper: PMC6321096
